Paper: PMC12474877
Gene lists read by software from the paper's tables and supplementary files (Rummagene). Names were converted to human gene symbols, whatever the organism studied; row order is not kept.

Column: 41598_2025_18391_MOESM1_ESM.xlsx-Proteins-Unnamed_26
Genes (2025): ETFB, TSNAX, SMC1A, MYH11, ALDH3A2, C2, FBL, VPS29, SERPINB3, HAGH, HERC4, ARFIP1, PPP1R13L, KRT85, TUBB1, SUSD2, SLC25A6, UQCRB, EEF1B2, SPTBN2, YWHAG, IFNG, GNA11, FOLR2, PSMF1, COL7A1, AHNAK2, NCKAP1, ATP5MC1, FN3K, COX7C, SERPING1, SPTBN1, PSMD12, PNP, DBT, GAR1, SLC4A1, NUTF2, CLPP, SF3B2, SRSF9, SERPINB1, SNX5, CHP1, CLIC3, VBP1, PPP3R1, SORBS1, SERPINA1, DYNC1I2, EIF1, TUBB4A, GUK1, COX5B, FAHD1, SH3BP1, PROCR, TXNL1, APOC3, RPL13, PSMD8, GGCT, PFDN6, LRRC59, HYI, OTUB1, DDB1, ACADS, PSMA2, TRIM29, DNAJB1, COX5A, OGDH, CDH13, ZNF648, APOA1, HNRNPUL2, LTA4H, CNN3, CAPN1, NDUFV1, TIMP2, SPTA1, FH, RPS21, ARF4, YWHAB, UQCRFS1, RBBP7, VPS36, ARPC1B, GART, NCCRP1, BDH2, ACAA1, TOM1, PSMA4, ACOX1, ADD3, PPP1CB, SERPINA3, API5, ZWINT, KRT3, CUL3, NONO, ATP2A2, SRP14, TMEM33, LAMP1, GNAS, SEC11A, STXBP3, TP53RK, RPS18, TANC1, ST13, MED15, HP, RAB15, MFF, CA2, ALDH2, BICD2, YBX1, FADD, TNS1, EIF4B, CUL2, GLOD4, TPPP, GPT, DHX15, S100A14, TOR1AIP1, NAA16, PGK1, RPS6KA2, DFFA, DYNLRB1, CRYL1, GBA1, JMJD7, LY6D, SCEL, TMEM14C, BZW1, PFDN5, RPL3, SET, RPL32, SLC25A4, VASN, CLTA, PLEK, NFKB1, UFM1, FKBP15, PLIN4, CTDSP1, RAD23B, PLTP, UGGT1, TINAGL1, GNG12, AK2, H3-7, KRT74, ANXA3, FKBP1A, OXSR1, LAMB2, COL6A6, FLOT2, NFIB, SPCS2, RPS5, PLIN3, GOT2, GSR, DAZAP1, PSMB8, DMKN, RPS24, PDCD10, PTX3, MCMBP, UBA3, NAP1L1, TIMM44, CYC1, SYNCRIP, ANP32A, ITGA3, HSPG2, AEBP1, NDUFA10, AP2A1, CALU, RPL4, CPNE3, DSC1, EIF3D, NDUFS1, ATP5PD, HNRNPM, RAB14, SSR1, RPL12, HSPA8, PHPT1, ARPC3, PSMC4, SUCLG1, VPS33A, PPIB, EDF1, FKBP2, CISD1, NOP56, UGDH, FGFR1, PLG, RPS12, OPTN, CORO1A, LACTB, NIBAN2, RAP2B, SRRM1, PDCD6, CXADR, IPO5, SYNM, RPL31, ITGB1, UFC1, ASPRV1, AAMDC, CTSB, LANCL1, SELENBP1, PSMC1, AKR1E2, G6PD, RRAS, CTNNA2, FGG, PITHD1, TSPO, ANKFY1, XPNPEP3, SOD1, TIAL1, CLTC, DPY30, ACTN2, SLC75A1, COX7A2, PBXIP1, ATP5PO, DECR1, RUVBL2, ACOT9, COL1A1, ACSL1, PGLS, IVL, RPN2, STMN1, CRYAB, TGFBI, HBD, PSMC5, DSG1, FBLN5, PSMB2, VASP, SACK1C, SORBS2, RPL26, RPL17, ANK2, HADHA, GLO1, YWHAQ, ALB, RAB2A, OXCT1, RAB7B, F13B, ATP6V1B2, PC, DAG1, DST, ATP5MF, HPRT1, KIF5B, KRT79, OLA1, IFT172, ARHGAP1, EIF5, CAPNS1, AFAP1L2, FUS, EMILIN1, CTNND1, HEXB, RAP1B, HNRNPUL1, HLA-C, GM2A, DSP, CRABP2, DDX1, NT5C, ILF3, ATOX1, ITGAV, SUCLG2, TTR, SYNGR2, ERAP1, RTN4, ANGPTL2, IMPDH2, UBE2L3, SUMO2, ARL6IP5, COX4I1, CLIP1, ACTB, SRI, TRAP1, SNRPG, MRI1, SPRR1B, NKPD1, ABHD10, IDH3A, DPP3, CAPZA1, APOB, LAMTOR5, PLEC, CLU, CA1, SAR1A, EIF4A3, SRPX, ITGA6, PEF1, COMMD4, PKM, PSMD3, HMBS, NDUFAB1, YKT6, AP2B1, TGM3, PRKCSH, PCMT1, C11orf58, ACE, PIP, HIBCH, SNRPE, FDXR, VIM, XRCC5, DPYSL2, ACTR1B, RAB1B, COMMD5, LAMA4, PSMD6, SLC25A5, SH3BGRL2, UQCRC1, TNFRSF10A, HLA-DRB5, YWHAE, ADK, TUBB3, TGM2, TAX1BP3, HSPA12B, ABI1, PPP2R2A, HMGB2, MYOF, TUBA4B, RRAGA, H6PD, FDFT1, PSMB10, ISOC2, ANP32B, RASAL1, TBCA, SNRPA, CTNNB1, PYGM, BAIAP2, HDLBP, KRT14, CD9, HDAC1, UTRN, SLC35A4, REEP5, CDK5RAP3, SRSF4, LBP, CFD, COX20, TUFT1, PSAP, IAH1, GORASP2, IQGAP2, ISOC1, TAPBP, AZGP1, CSE1L, PROS1, LAMP2, C4BPA, GSK3B, VPS45, STK24, CPT2, PFKM, APOC2, NDUFV2, SLC44A2, VWF, CRKL, DENR, ESYT1, STT3A, KRAS, DSC2, OLFML3, RPL18A, HSPH1, PPA1, MATR3, FXYD3, PF4, PIN1, MYL9, IDH3G, CHMP4B, DDT, GBP2, HERC2, FLII, PALMD, HNRNPC, ZNF345, STRBP, FHL1, NID1, NEXN, DAB2, UFL1, COX6C, MYL6, SPCS1, UBE2N, CTNNBIP1, PSAPL1, SERPINB13, NAGK, NDUFA9, SERPINC1, CCT5, S100A11, NDUFB9, FASN, ANXA9, ENO3, AP2A2, HEBP2, PREP, RAB1A, AP1G1, ESD, GSTK1, TUFM, NANS, USP14, EPS8L2, UGP2, ABCF1, CREG1, C8B, HNRNPD, H1-0, MGP, UBQLN1, VPS4B, EVPL, ARID1A, GLIPR2, DOCK10, GAPDH, SF3A3, PLCH1, NPTN, PSMB1, ANXA6, KLC4, ARF3, CCT7, IFI16, PITRM1, PON3, SART3, SPON1, CAT, ORM2, SNX12, MYLK3, PUS7, SUB1, H2AZ2, ESYT2, LYPD3, DCN, CSTB, TRADD, ITGB4, MGLL, EHD4, DCTN1, APOL1, MECP2, HDHD2, RBM39, CTSD, AK3, VPS35, ACOT1, SLC12A2, DBN1, CAV2, MYO1C, MPO, SNX2, NME1, KRT78, HSPA6, PUF60, RNPEP, NEDD4, RPS29, ATP6V1G1, GDI2, NID2, FKBP3, ADRM1, HSD17B10, CNN1, FARSB, PURA, NCBP2, RSU1, ZNF207, APOA2, SNRNP200, ACAA2, PACSIN2, HBB, RBBP4, TUBB6, TST, AGT, RPSA, KRT75, TUBB, FABP7, PRPF8, H2AC21, PEPD, PODN, EIF6, HNRNPH3, SFXN3, IDH2, CTSG, GNAI1, RALYL, SRSF3, LAD1, CHCHD2, EIF4H, HSPA4L, LRRC1, COMT, RPL36, TARDBP, APCS, STIM1, SEPTIN7, CLDN1, PRDX5, PGAM5, GTF2IRD2B, MGST3, TPM4, MAT2A, DDX19B, BCAP29, ALDH6A1, EPHX2, TCP1, RPL27, RPA1, RBBP9, GGT5, KRT6A, SF3A2, SERPINB12, NIPSNAP3A, SULT2B1, RPS19, CYCS, HNRNPA0, CAPZB, COPS5, XPNPEP1, F11R, PRDX4, CD47, UQCRC2, OGDHL, ASPH, RPS8, LGALSL, SRSF11, PDCD6IP, TUBG1, GBE1, PAICS, DSCAML1, PGRMC1, SLC25A1, ATP5F1A, IFITM2, TUBA1C, TMX1, SPR, ACTR2, TNPO2, POF1B, H1-10, SCAMP2, MVP, HINT1, CAB39L, EWSR1, RPL15, BCAP31, LPA, SYNPO2, ABI3BP, CAMSAP3, WDR1, MINK1, DEGS1, DNM1L, ARHGEF6, SPTB, PDIA6, PSMC2, CALR, U2AF2, TIMM13, AP1B1, PSMC3, EIF3A, NUP155, SNCG, FGB, VDAC2, EPHX1, SEPTIN11, AP3D1, C1QBP, ERLIN2, BPHL, OR1M1, PRSS1, PYCARD, SLPI, OSBP, ALDOC, ALDOA, CST3, CRISPLD2, MPST, TWF2, NUCLEOLIN, SF3B1, CCN5, EPB41, SNRPD2, PSMB6, RPL21, CNTNAP4, STAM, IARS2, BLVRA, EIF3B, DCXR, HLA-A, ACO2, EPN1, TMED2, SNRPB, BAG3, RAB10, RTN3, CCT6A, MAGOH, UBQLN2, SCRN1, ATP5F1C, TXNRD1, CMPK1, DUSP3, RHD, FSCN1, UBA2, AK1, SURF4, FAF2, MFAP4, CNPY2, SF3B5, BDH1, IL18, APPL2, CALML5, HGS, TRIM25, SOD3, CYFIP1, H2AC6, PRKRA, DBNL, COPB2, AKR1C1, RPL19, LYPLAL1, RPA2, RPS25, TXNDC12, AMBP, COASY, GMFB, TUBA1A, EIF4E, VSNL1, HNRNPH2, ITIH1, HNRNPAB, NEFL, TATDN1, HNRNPA1, SERPINB2, LSM3, S100A10, PRRC2C, SH3GL1, ATP5F1D, TPM1, ADPRH, RPA3, A2ML1, PDLIM2, ZC2HC1A, RPS3, RPS27A, AIP, SRRT, EIF3CL, DUT, ALYREF, TRIOBP, FARSA, CES1, AKT1S1, SMU1, PML, YWHAH, SORBS3, TXNL4A, EIF3M, TAGLN2, PHB1, PRPF19, NUDT21, LSM5, QNG1, SERPINB5, C6, SLIRP, LUM, GSS, KRT18, KHDRBS1, RABL6, CELF1, CXCL12, NDUFB7, SERPINH1, DCTN2, PCYT1A, ACAT2, TSN, SCP2, ATP5PB, SUCLA2, ALDH7A1, HYOU1, CORO1C, ECM1, RAB6A, PAFAH1B1, TRIP6, EIF4G3, LASP1, CPVL, AKR1C2, GPD1, LMNA, PSMD7, RECQL, HSD17B4, SF3B3, RPL7, S100A4, ITPR3, BLMH, NCK1, GMPPB, ZMPSTE24, C1QC, RAD23A, HINT2, ERP44, EIF4E2, RPL23, IDE, CPPED1, MFAP2, HNRNPR, FAH, GPNMB, BTF3, IDH1, DIAPH1, GNA12, TMEM205, ARPC5, CTNNA1, ADH5, RAB7A, ENAH, SAMM50, NASP, LONP1, CCT8, SCGB1D2, S100A16, RBMX, SMC3, DNAJC8, ATP6V0D1, AQP3, SPTBN4, FKBP5, RPS14, EIF2S1, RPS16, PLCD1, LDHA, PYGB, SFRP1, CANX, TMPRSS11A, PPIA, SEC23B, TRIM28, MTCH1, HNRNPL, MACF1, CPA3, APRT, UQCR10, AHCY, RPL23A, IDH3B, UCHL5, STX7, MAOA, MRPL46, P4HA1, PA2G4, NNT, HPCAL1, CD163, TLN2, COX6B1, DNAJA2, GAN, SORD, FKBP4, CLIC2, ENOX2, ENO2, F12, C8G, MAOB, EPB42, UBE2M, SAA1, OGN, DLD, HLA-B, AGA, HADHB, EEF2, SEC23A, DCLK1, STK3, GLTP, NHP2, ACHE, TES, HUWE1, PTGES, DES, RPLP2, HPX, PSME2, CAPZA2, EIF4G2, DNAJB11, CSNK2A1, LRPAP1, HNRNPK, CPSF7, PRRC1, LAP3, PLEKHO2, RAN, ITIH2, ARCN1, MOV10, TPM3, NIT2, RCN1, PRPS2, RPL11, PSMB4, S100A13, SRSF1, COL17A1, PLP2, BRK1, GPX3, MANF, NPC2, ANXA2, PSMD13, RBM25, ADH1B, MAP2K2, DCD, TPR, HSPD1, MFAP5, B2M, RPS28, CP, FBLN1, H2BC18, HMOX2, CHID1, TBCB, FGA, PCBD1, TACC2, FLNA, SPTAN1, PAFAH1B2, MRC2, C1QB, MYH9, PPBP, PABPC1, CFH, AIMP1, H1-4, HIGD1A, NDUFB6, ARPC4, CLEC3B, ITGA2, DDX5, SERPINA4, MRPL12, PDCD5, RPS20, AKAP12, TMEM43, POR, NDUFA12, TBC1D9B, SEC31A, CCAR1, CCDC6, SLC2A1, GAA, SNX9, NOP58, CRYZ, RNASE7, ACP1, PRPSAP2, IMPA2, CTBS, DDI2, PTGFRN, RANBP1, ARPC2, COTL1, RAB11FIP5, YARS1, HBG1, TMED9, DERA, RPLP0, ATP6V1D, GLRX3, RELCH, GSN, PDHA1, COPS6, HNRNPA2B1, PHGDH, RPRD1A, SACM1L, HNRNPA3, CLINT1, SF3B4, COPB1, DDAH2, PARK7, CALD1, ENY2, LMNB2, KNG1, HDAC2, PSMD1, CTSA, GUSB, COL14A1, HMGB1, CFB, AP2M1, RPS11, STT3B, TJP1, ZNF185, GYPC, DLST, ILK, ATP1A1, RPL13A, THBS1, ADD1, CDC42, NEB, BRI3BP, AKR1C3, FANCI, TMED10, ACLY, SLC25A11, NEDD8, SPHKAP, ACTN1, RPS3A, IL1RN, SLC25A24, ECH1, ARL1, MACROH2A1, SDHA, MLF2, PCBP1, RPS10, EZR, TMEM109, TFCP2L1, SEC22B, SSBP1, SLK, NSF, STK4, VWA1, NDUFS2, SEPTIN10, CLIC1, YIPF6, COPS4, MAP4, CAMK2D, CAPNS2, CBFB, ARSA, GSTP1, PSMD11, COPZ1, KRT80, EPN2, DDOST, MOGS, MYH14, ENO1, MOB1B, PSAT1, FLOT1, CDSN, GCSH, APOH, EIF4A1, RAB18, GNAI2, CKB, SH3GLB2, IST1, PAFAH1B3, RAC1, ATP2B4, TMOD1, KANK2, MMP2, CNDP2, ACTA2, FLG, UCHL1, NUP43, RPL18, PHYHD1, LZIC, KRT7, CPNE1, PKMYT1, HMGCS1, PHB2, OLFML1, SEC63, DLAT, VDAC3, FAF1, EIF4A2, STIP1, AOC3, IZUMO3, CST6, DRG2, RPL6, GPD2, SRSF7, C1R, ANP32E, FUBP1, ITGB3, VAMP3, RAB21, KPNA4, APP, P4HB, FLNB, DBI, SSR3, ECHS1, PRKAR2A, ALDH1A1, CS, TPM2, COL15A1, ABHD14B, TUBB4B, PRELP, AZU1, TMPO, TIMP3, SPAG9, ETF1, DUSP14, CFI, PSMB7, CKAP4, GPX1, ASAH1, KRT16, MICOS13, ARL8A, APEX1, TFG, DACH1, BSG, RAP1GDS1, ATP5PF, LAMTOR2, MAPK1, HNRNPH1, NSDHL, PSMA3, ATP5F1B, ALDH4A1, RPL5, FADS2, DLG1, SLC25A3, GNPDA1, PARP1, COPA, SFPQ, EPB41L2, PPP2R5D, RPS2, QPCT, S100A1, CSNK1A1, RALA, CYP4F22, ERH, RNH1, EIF3H, SND1, PITPNA, ANXA7, TMT1A, INPP5K, GPC1, ATL3, RPL30, PSMA1, TPPP3, SH3BGRL3, CAPG, DDAH1, LYZ, DDX46, ARL3, CCT3, PACSIN3, PRP4K, MPC2, SPG21, S100A8, ARPC1A, KCTD12, SFN, ABLIM1, MSN, COPS2, TPD52L2, KRTDAP, CAP1, PTPN11, NAPA, AQP1, BGN, PSMA7, HSP90AA1, C1S, DSC3, EFHD1, RPE, RPLP1, VTI1B, FABP4, G3BP1, UBE2K, PGM2, BKGD, ADAM17, CYB5R3, TFAM, CRIP1, HSP90B1, ORM1, C1QA, TGFB1I1, DPP7, PPT1, PRDX3, ARHGDIA, ATP1B3, AASDHPPT, RPL14, EFEMP2, DSTN, LAMTOR3, ACTR1A, VDAC1, PPP1R7, ATXN2, GET4, ENDOD1, CCT4, AOX1, ILF2, RPL7A, C1QTNF3, ACBD3, OXR1, NUDC, SRSF2, PRKAA1, SUN1, DPYSL3, PPP2CA, MDH1, CSTA, PI16, LACTB2, SAA4, CMA1, KRT15, DYNC1LI1, DARS1, SERPINB7, TMOD3, PTGDS, SHMT1, RPL36AL, FMOD, RUVBL1, HIBADH, TIMM50, EEA1, KRT76, IARS1, RPN1, BUB3, USP7, PPA2, ITGA7, LDHAL6B, PRCP, OAT, DNM2, YWHAZ, HK1, SEPTIN8, PPP1CA, PPFIBP1, CFHR2, RALB, LGALS3BP, ATP5IF1, PDGFRB, RPL29, GRHPR, HEXA, AHNAK, LMNB1, SMARCC2, CARHSP1, HIP1R, APEH, CALML3, RPS4X, EIF4G1, CD14, PDLIM1, PDIA4, DIABLO, PDLIM3, LRG1, SHMT2, SAE1, SERPIND1, TIMM10, COMMD3, CLTB, FBN1, NDUFA5, RCN3, PDXK, MT-CO2, ABCD3, SPARC, CNOT12, BPGM, HSP90AB1, SERPINF1, LIMA1, TALDO1, RPS15A, NAP1L4, APOE, COL12A1, SSRP1, MBNL2, ANG, ATP1B1, SCPEP1, NUDT5, ZNF268, MCU, MTDH, DDX6, NDUFA6, MGST1, HSD17B8, VPS26B, PCBP2, GMFG, EFEMP1, TKT, HMGCL, TRAF3, NDUFS5, BCL2L13, NOP9, USP5, NSFL1C, RPL35, FLG2, LYPLA2, MB, EIF5A, STOML2, THUMPD1, NDUFB4, PITPNB, NDUFB8, GYG1, RPS27, KTN1, EEF1D, S100A9, MAP1B, RPL10, SAFB, VIT, CPB2, ANXA11, PXN, NDUFA8, ATG3, CDC37, COL6A2, PEBP1, KRT8, PGRMC2, GRB2, BLVRB, TM9SF2, NUMA1, RPL38, CFL1, MRC1, MVD, NAPG, ETHE1, EIF3G, CHCHD3, GLB1, SH3BGRL, MYLK, SNX6, PLS3, KIF13A, RPS27L, UBE2I, NUCB1, AFM, FBP1, ECPAS, GAMT, RPL8, ASPN, PSMB3, SERPINB6, AARS1, ALDH9A1, SEC13, HSPE1, TPD52, ECI1, GRN, PON1, SERPINF2, ACTN4, CTBP1, HADH, QDPR, C8A, LMAN1, EIF3K, UACA, XRCC6, KRT32, PSMB9, COL6A3, CTSH, MYH10, GNG2, CTHRC1, SKIC8, ATP6V1E1, NMT2, CSDE1, CBX5, NARS1, CAST, PRXL2A, ME1, EPS15L1, HSPB1, ETFA, COL5A2, LYPLA1, ASS1, ABHD5, KLKB1, KRT10, RPS9, LETM1, PDIA3, TPP1, SAR1B, CORO1B, RPS23, A1BG, PPP1R14B, FTH1, GMPS, PSMA5, NPEPPS, COPG1, ARF5, HSPB6, CZIB, EIF3L, PDLIM7, TSLIG3C, ACADVL, PRDX2, SNCA, SRP68, TUBA4A, EIF3F, FERMT3, MAPK13, OPA1, PLA2G2A, ARL6IP1, HSPA5, TF, EIF2S2, CHSY1, RPS6, CD44, RBP4, KRT6B, CCDC93, MDH2, EIF2S3, LAMC1, EVC2, TAGLN, WARS1, THY1, KGD4, RPL28, NPLOC4, RAE1, CRIP2, STOML3, CNBP, MYADM, LSM2, LCN2, MRPL49, SARNP, PCNA, DDRGK1, VAPA, ACAD9, HSPA9, ECM2, THBS4, EMD, CA3, COL4A1, COL6A1, UQCRQ, APMAP, PPP3CA, GLUD1, C7, RANBP3, GPX4, PDHB, CCT2, CTSC, MPZ, PTBP1, SPINK5, PFKL, PFKP, SPRR4, TMX4, PPL, RPL9, CRNN, GOLGA3, FDPS, PTGIS, DPT, RETSAT, ARHGDIB, CD109, ERP29, TLN1, THAP4, TSTD1, KRT77, SERBP1, ANXA8L1, VWA5A, CNP, ATIC, NHERF1, RANBP6, ACP3, LGMN, RSL1D1, SBDS, HTRA1, BIN1, APOC1, TAF15, MTAP, MAPK3, LMCD1, SERPINA12, ADSS2, TTLL12, STAT6, PPP2R1A, COCH, PFDN4, CUL5, DSG3, DCPS, HMOX1, PM20D1, PEA15, APOD, ITIH4, PLD3, RECK, PGD, DDX17, ACTR3, HACL2, PPME1, SSB, PSMC6, GNAI3, PYGL, RDH13, DYNLL2, LRP1, TP63, AIMP2, CIRBP, LRPPRC, CDK4, DPP4, RPS7, EIF3I, GPR4, VTN, CLIC5, SNX3, MAMDC2, DYNLT1, UBA1, CD99, LCP1, AHCYL1, ALDH3A1, GDI1, PTGS1, CAB39, RCN2, GBF1, ACO1, TXNDC5, RAB5C, LIMS1, ANXA4, RAB5B, VAT1, ANPEP, ETFDH, CD5L, LRRFIP1, TOLLIP, TRA2B, F2, C3, EML2, OSTC, VCL, CPNE2, GNB2, HSPA2, RAB25, LEMD2, CSRP1, SERPINA6, TNC, PLA2G4F, ATP6V1A, EHD2, PARVA, KHSRP, CXCL14, CFHR3, RPL27A, HEBP1, NAMPT, ALAD, ALDH1B1, IQGAP1, SCIN, ANXA1, KRT1, KLK7, CLIC4, ANXA5, CD59, DKC1, CRK, AHSA1, RPS15, DDX39B, AIFM1, GSTM2, RPL34, NDUFA2, GSTM3, FABP5, GOT1, CDH1, FN3KRP, TMED5, HNRNPU, UBXN6, COXFA4, LUC7L2, MT-ATP6, TXN, SACK1H, LAMA5, GATM, SLC39A2, LDHB, PPCS, POSTN, GTF2I, GNB4, GNB1, CUL4A, FBLN2, TPI1, COL3A1, GSTO1, HAAO, DHX9, KRT5, MARCKS, RHOA, RPRD1B, ANKRD35, ACADM, NACA, TRIM47, KPNA6, PPP1R12A, RPS13, NRBP1, THRAP3, PRKDC, CASP14, CRAT, COPS8, H1-5, NDUFS8, EPRS1, PCYOX1, SBSN, CAND1, PFDN2, S100A7, RRAGC, PM20D2, VCAN, ELAVL1, PEBP4, GABARAP, GGH, S100B, S100A6, PGM1, SLC25A12, ANK1, TWF1, MCAM, ME2, FERMT2, ELANE, CDC5L, HSD17B12, STRAP, PSPC1, DYNC1H1, PDCD4, SSR4, ACAT1, RPL24, KPNB1, PSMD2, KRT17, AKR1B1, GPI, PRKACA, HP1BP3, CAPN2, USO1, FIS1, HFE, KRT2, COL1A2, CD81, H2AX, VPS26A, METAP2, CBR3, HOPX, PCOLCE, GSTM1, TTC38, RAB5A, UNC45A, MIF, UBTF, CFL2, EHD1, CALB2, RPL37A, PTGES3, LRRC47, ARF6, COL18A1, CUTA, PKP3, OSBPL8, PRPH, LGALS3, JUP, STAT5B, SYPL1, NNMT, CYB5A, COQ9, PGM5, HSPA4, MAPT, PDLIM4, RPL22, AKR1A1, PRDX6, BCKDHA, APPL1, C1RL, SYNJ2BP, QSOX1, SAMHD1, ZC3H11A, ITGB5, SEPTIN9, ECHDC3, RARS1, GLRX, CYB5R1, EEF1G, ERC1, ENOPH1, PPIF, PSMA6, SCFD1, GNL1, MTCH2, NXF1, LPP, H2BC26, RO60, BANF1, NDUFS6, PSMD10, TECR, F13A1, MXRA7, PSMD9, ARG1, BCLAF1, MCM7, RBM3, PTBP2, PLIN1, GANAB, RPL10A, PRKAR1A, EEF1A1, CMBL, GOLPH3, RAB11B, PSIP1, LMAN2, GSDMA, FAM162A, PGLYRP2, TPT1, SKP1, TACSTD2, OSTF1, AKR7A2, KARS1, LGALS1, IMMT, SRRM2, PSME1, BTF3L4, RDX, XRCC3, PSMD4, SRSF6, CCDC47, PRKAR1B, DDX3X, MAPRE1, CA12, SNRPD3, ARPC5L, C5, PRDX1, HNRNPF, ACTBL2, PTRHD1, M6PR, NDRG1, BAG5, ZNF229, KRT19, IGFALS, NDUFB10, NUCB2, PKP1, CTTN, STOM, GDPGP1, PDLIM5, CAV1, RNASE4, A2M, CYBRD1, VCP, NDUFS4, SH3GLB1, FAM114A1, NSUN2, NDUFS3, XPO1, ATP5MG, GFUS, COL6A5, UBXN1, EFTUD2, CNN2, RPL35A, SDHB, HRG, PFN1, FTL, NPM1, DYNLL1, DTYMK, RAB3D, RARRES2, MPP1, EIF3E, C9, SDR16C5, HDGF, TUBB2A, ATP5ME
